Gene lists read by software from the paper's tables and supplementary files (Rummagene). Names were converted to human gene symbols, whatever the organism studied; row order is not kept.

Genes (7): ITGB6, ITGB8, LTBP1, LTBP3, LTBP4, SMAD7, THBS1
Column: JVIM-28-1666.nxml--Primer_Set
Caption: Total RNA was isolated from lung tissue samples (**1**)  Primers and probes sequences used for quantitative reverse transcriptase PCR (Eurogentech Ltd., Romsey, Hampshire, UK)ITGB6ITGB8THBS1LTBP1LTBP3LTBP4SMAD7

Paper: PMC4895628
